Paper: PMC9585178
Source: Rummagene, which extracts columns of genes from supplementary tables. Genes are given as human symbols even where the study used another organism, and not in the table's order.

Column: DataSheet1.docx-0-Gene
Caption: Click here for additional data file
Genes (12): RBM15 METTL14 YTHDF1 FTO YTHDF2 METTL3 YTHDC2 WTAP HNRNPC ALKBH5 IL6 YTHDC1

Column: DataSheet1.docx-1-Antibody_Target
Caption: Click here for additional data file
Genes (11): METTL3 GAPDH ALKBH5 YTHDF1 YTHDC2 YTHDC1 IL6 METTL14 FTO YTHDF2 WTAP
